Paper: PMC11430035
Gene lists read by software from the paper's tables and supplementary files (Rummagene). Names were converted to human gene symbols, whatever the organism studied; row order is not kept.

Column: biomimetics-09-00552.nxml-Table_2-Functions; biomimetics-09-00552.nxml-Table_3-Functions; biomimetics-09-00552.nxml-Table_6-Function; biomimetics-09-00552.nxml-Table_7-Function
Genes (10): ATP5PF, F10, F11, F12, F2, F3, F5, F7, F8, F9
